Paper: PMC10190614
Gene lists read by software from the paper's tables and supplementary files (Rummagene). Names were converted to human gene symbols, whatever the organism studied; row order is not kept.

Column: ADVS-10-2206296-s014.xlsx-Sheet1-gene
Caption: and AF tissue.[ 77 ] Sclerotomal hCT1 preferentially expressed CRABP1, NGFR, and NRP1 (Table **S10**)  Supporting Information  Click here for additional data file
Genes (226): PMP22 CD248 APLP2 LIMCH1 MIA SLC1A3 FILIP1L SFRP1 COPZ2 EBF2 SPINT2 ANGPT2 ARHGAP29 NBL1 HIC1 IRX2 NET1 CTSC FGF7 BMP4 THBS2 COL9A1 FIBIN TIMP3 THBS1 ADAMTS1 MARCKS SULT1E1 CCN2 IGFBP7 MEIS1 HAPLN1 ITGA10 SEMA3B FGFR1 EDNRA PLP1 CDC42EP3 TAGLN CLU IGFBP2 PRSS23 ANXA2 ZIC1 NR2F2 MAF S100A10 SERTAD4 CCN1 H2AZ1 NOTCH3 THSD4 PCOLCE SCX ZEB2 EBF3 CRISPLD1 LMO4 SPARC NDNF VKORC1 SEPTIN11 FGFR2 ATP1B1 COL9A2 IGFBP6 FMOD ECRG4 GJB2 NNAT GJA1 PLAC9 ZFP36L1 PPIC NR2F1 ID3 DUSP1 EPHA7 FOSB CLDN11 ACAN NRP1 FBLN1 CYP1B1 COL2A1 PBX1 TSHZ2 SHISA3 FOXC2 PEG3 PTN SERPINE2 COL11A1 PRRX2 TMEM100 MATN4 IFITM3 CST3 TRIO ARL4D DLK1 KLF4 ZIC4 S100A11 CXCL12 SEMA3E SLIT2 LOX PRRX1 LTBP1 CYTL1 SOX6 C1QTNF3 HTRA1 COL21A1 CDH2 PTCH2 ALCAM EGFL6 PEAR1 NID1 SEMA5A CADM1 COL15A1 SOX5 COL3A1 ID1 EPHA3 ZIC2 LAMA4 UNCX S100A6 IGFBP5 S100A4 COL11A2 APOE SCARA5 SLC40A1 RBP1 LIFR RBP4 PTX3 LRRC17 ITGBL1 DKK2 THY1 SORBS2 COL4A2 TMSB4X SLC26A2 SOX9 SMOC2 ADAMTS6 C11orf96 COL14A1 DHRS3 FNDC1 CTHRC1 COL4A1 PDE5A S100B SIX1 COL9A3 CRABP1 PRELP OGN WWP2 RFLNA TXNIP CAPN6 ID2 FBLN5 TENM3 CDH6 ACKR3 RARRES2 ARL4A FMO1 COL12A1 TNC MAP1B AKAP12 RSPO3 GAP43 CCN3 GAS2 AOPEP UROD IGF1 ELN SFRP2 PKDCC ASPN LEPR TM4SF1 SCRG1 MPPED2 DAAM1 PHLDA3 CNMD SDC2 B2M FBN1 EGFR CFH METRNL COL26A1 MEIS2 COL8A2 CD9 TRPS1 TSPO LAMB1 JAG1 HES4 CALCRL FXYD5 COL8A1 JUN SPARCL1 NGFR FOXC1 SLC16A9 TWIST1 FRZB PEG10

Column: ADVS-10-2206296-s012.xlsx-Sheet1-gene
Caption: genes or >6000 genes and high mitochondrial gene content (>15%) (Figure 1C and Figure **S1**)  Supporting Information  Click here for additional data file
Genes (985): MGST2 MYOG CHGB SLC40A1 SERPINF1 GMDS RAPSN MAP1B COL14A1 TBX2 FTH1 GIMAP4 PRSS35 ZYX ARGLU1 CST3 CLSPN CDH15 MPZ COL1A2 GADD45B IFI16 DCX CD248 GRN TMSB4X A2M CRIP1 HBA1 CCDC80 ACTA2 TPM4 HELLS MS4A4A HYAL2 ID4 GPX1 PRPH CYYR1 MLLT11 BUB1B EZH2 DIPK2B LIMD2 MMRN2 ARHGAP4 RNASET2 MYL11 HLA-B HBA2 IRF1 TACC3 STMN1 NOSTRIN LYZ CHCHD10 NPC2 C1QTNF3 AGR2 FILIP1 GPC3 APOE CENPF RETN FTL LDB2 COL1A1 RDX NEDD9 H1-2 SGO2 GPRC5C SMAP2 PDGFB ZFP36 MATN1 KIFC1 PTTG1 HES6 DPP7 ABCG2 GUCY1A1 COL4A1 RAMP2 ROBO4 CCL3L1 SPI1 MRLN SCG3 TGFB1I1 RGS19 TACC1 PLOD2 TCIM CHADL VCAN KRT18 RTN3 CALM1 IL6ST CPE LBH LRRC32 CDC20 CDKN1C ISLR LY86 PDLIM4 LINGO1 MAP3K11 VGLL2 RUNX1 S100A16 DEPP1 KIF20B AHNAK MEST MS4A6A C1QA SOX5 S100A4 IRF8 CCDC3 SYT11 GAS6 SOX17 CTSZ KIF5C RCSD1 RFLNB LIFR TPM3 TGFB1 ENC1 GARRE1 GIMAP1 BEX1 PTPN6 DPYSL2 CD53 FABP7 CTHRC1 CKB PSMB8 IL11RA TSPAN13 EZR CRABP1 LYL1 CNP MYC CFLAR DPYSL3 ANXA2 ARL4A SOX9 LAMC1 CSRP1 ENO3 TINAGL1 DLGAP5 ORC6 ITGB2 GPR183 SPARCL1 APBB1IP NRARP PREX2 BTG1 KLF6 CCDC34 FLNA HBG2 RASL12 CD4 OAZ1 BIN1 BIN2 TUBA1B H4C3 EPAS1 VAMP8 GNG11 JAG2 ERG MSC IGFBP3 ARPC1B FBN1 COL5A2 LRRC17 BICD1 AP1B1 MIA PAPSS2 PALMD CSF1R COL18A1 CHRNA1 TUBB2A NRK PCNA MYH11 NINJ1 PON2 PARVG PCLAF PLTP PPP1R17 ARID3A WWP1 FN1 COL4A2 VSIG4 SPRY1 S100A9 HECW2 S100A1 PPP1R14B DIAPH3 SYK DTYMK PCDH17 ESAM PERP DES CYRIB LAIR1 YWHAG ITGA1 RASGRP3 KCNJ8 COL11A2 AOPEP C1orf162 BMPR2 PPP1R18 IL6R SELENOP FOLR2 ODC1 TOP2A ATAD2 GAP43 TUBB2B CDCA8 ITGA5 CETP LIPA DUSP6 MYLK CLU RASIP1 CDH19 GSTP1 ITGA7 DOCK9 GTSE1 CENPK DEK SPRR2F POU2F2 MAP4K4 SCARF1 FABP4 BCAM TNNI1 FKBP1B FCER1G PMEPA1 HLA-DPA1 RASSF4 GCA USP1 ECE1 FBLN1 MTSS1 INHBA TWIST1 MPP1 CYGB GNG3 LSP1 GPM6B COL6A3 HOXB9 WWP2 CENPA COL27A1 CCNB2 GPSM3 PEBP1 H2AX SEPTIN11 LCP1 PDGFRA MYL6 IGFBP5 TUBB4B GUCY1A2 LXN PRCP MSN LAPTM4B EPCAM COL3A1 SLIT3 OGFRL1 GIMAP7 LMO2 NCF2 HMGN2 HAPLN1 LGALS1 SEPTIN4 LGALS3 BMP5 NCF4 MDK NFKBIZ SPINT2 PNRC1 CALM2 SOX6 JUP EGFL6 CD36 DLK1 NR2F2 FGFRL1 PRXL2A NR2F1 YWHAZ ACTR2 MEF2C AFAP1L1 PODXL PLEK LYVE1 PCDH12 CCDC102B JUNB MAN1A1 PABPC1 PTN NUCKS1 ARPC5 MT-CO2 LIMS1 DSC2 BMP2K MFGE8 SULT1C4 FSTL1 CDCA3 FBXO5 PRC1 PIM3 PFN1 WFDC2 TAGLN3 MOXD1 DST MPRIP CENPE CFL2 DUT GPR34 PHACTR3 TYROBP PEG3 P4HA1 LUM TIE1 L1CAM NHERF2 RNF213 HSPA1A ITM2A MPEG1 MATN4 ADAP2 RB1 SPARC FGFR4 TPM1 DSP MT-CO1 BNIP3 ERBB3 NEFM MFAP4 ANLN TGFBR2 GFRA3 TM4SF1 HSPG2 CTSS CRIP2 ADAMTS1 GADD45G CMTM3 IER2 FGFBP3 RAP2B C1QB AURKB ARID5B PLAC9 SMAD7 FYB1 EPHB4 HHEX CYBA COL5A1 HMMR GAS1 SAT1 IL32 VCL GUCY1B1 UTRN MAP6 HMGB2 IFITM2 CTNND1 SLC2A3 TLN1 MYO6 RGS5 CTSB TMSB15A ARHGAP10 SAMSN1 CD37 COL6A1 SLC35F1 PLP1 TMEM255B HDAC7 TAGLN2 IFNGR1 FGD2 STK26 GSN CAVIN2 BST2 NES C1QC TUBA1A LHFPL6 WAS EMCN NEFL ACVRL1 NPR1 HLA-E F13A1 IL10RA DNAJB1 JAK1 ZFP36L2 PAX7 CADM1 PLXND1 FIBIN MXD3 LYN OLFML3 CENPU EDIL3 DAB2 FOXS1 PPP1R15A FNDC5 CD74 RGS2 PLEKHA1 NCAPG COL9A2 EFCAB14 MATN3 KCNAB1 ADAMTS9 MCAM MXRA5 MNDA KHDRBS3 PDGFA FABP5 CNPY3 MARCKSL1 PTPRE SMAGP EPYC CD93 HLA-DPB1 UCMA ITGA10 PBK FLT1 TNNT2 CDKN3 CTSD HLA-DMA MYEF2 PLIN2 TSPO CRYBG3 HSP90AA1 MS4A7 DUSP1 HMGB3 HLA-C MYL12A MAFB TUBA1C ZEB2 SNX3 TFPI NSG1 GNAO1 SGK1 ANP32E WT1 ZWINT FOSB FZD3 ARHGAP29 CDC37 MYF5 MAP2 AFDN LMNB2 METRN RAD51AP1 THBS2 PLD4 HLA-DRA CKAP2L GNG2 ETS2 NPL TNFRSF1B CXCR4 IGFBP7 PCOLCE LY96 PYCARD FILIP1L ICAM2 CCL4 EHD4 NDC80 SRRM4 TYMS NRP2 KANK3 HSPA1B FAM162B KRT19 SOX7 SLC15A3 SPC25 SOX11 ELK3 CD34 MFSD1 COL6A2 CITED2 AGRN SULT1E1 HCST TPP1 CKAP2 PRELP BRI3 C5orf15 PCSK1N NUSAP1 TTN CASP3 UCP2 CYTH4 GAS2 HMGB1 TPM2 PALM2AKAP2 CDK1 ACTN1 ACTC1 SEMA5A CEBPD EDNRB ABCC9 CREG1 COL9A1 PITX3 FSCN1 RAPGEF5 ENG CCL3 CD14 H3C2 SPP1 FLNC KIF22 GLRX CAV1 CXCL12 PSAP TMEM88 RNASE1 CAV2 CALD1 AIF1 THSD7A PECAM1 CSPG4 FCGRT ADAM15 ITPR2 SCD IFITM3 NECTIN2 PRKCH NFKBIA ELN SLITRK2 MKI67 ITGA6 NPDC1 GRK2 UBE2S ITM2B PTPRZ1 PTPRM BIRC5 CCDC85B MGP SULF1 JCAD MT2A TNNT1 HMOX1 FAM107B RFLNA SGCA FGFBP2 CDH5 H1-4 MIS18BP1 ASPN THY1 PDLIM5 RBM24 SOX18 SRGN CD163 LPAR6 TM4SF18 VAMP5 RAD21 APC PLK2 H1-3 TCF4 IGFBP6 NAMPT H2AC11 SLA DAZAP2 CAPZB MYL1 SHANK3 INA SERPINB1 PGF CCN2 SYT1 ADGRF5 ACTN4 C11orf96 LAPTM5 TSPAN18 PCBP4 VWF SFRP2 NUF2 COL9A3 COX4I2 ALOX5AP GDI1 CRMP1 CEBPB CCNA2 SEPTIN7 SOX10 CARD8 S100B HEG1 EBF1 LAMA4 SLF2 PSIP1 KNL1 SLCO2B1 PDGFRB SP100 NOTCH3 CDH2 UBE2C UCHL1 ARHGDIB SEC14L1 CRABP2 KTN1 ZNF106 HOXB8 CD52 JPT1 CNMD SNRK RHOC STMN4 ACTG2 GNAI2 HCK CUEDC2 SOX2 LGMN MFAP2 CHD7 CCNB1 KDR NICOL1 PHACTR1 BGN THBS1 PMP22 CLEC14A ASAH1 CLIC4 GMFG FMOD ARHGEF17 LTB GJA1 SOD2 MYL4 PPP1R12A HLA-A SDC2 RBP1 MYCT1 PSME1 MAF CLDN5 HIGD1B RTN4 H1-1 ECRG4 CAP1 IL3RA ADGRL4 SMC4 TNNC2 MYOD1 CD48 MADCAM1 FITM1 CENPW RGCC KIF23 MMRN1 MEIS2 ELAVL3 ALCAM LAT2 CYBB TSPAN12 BASP1 PTPRC ABRACL HLA-DRB1 S1PR1 PITX2 SAMHD1 TXNIP NPR3 FBN2 STMN2 PDLIM1 NOTCH4 MACF1 HSPB1 PDLIM3 ID1 LTC4S PRRX1 ARPC2 PROCR SCRG1 EFNB2 PRKCB TPX2 ZFP36L1 SPATS2L ITGA2 CALCRL LMNB1 DLC1 COL2A1 NCF1 IKZF1 TK1 FKBP1A NKAIN4 JAG1 CEP170 ELAVL4 SNORC NRXN1 CD40 IER3 DOCK2 SEMA5B ADCY4 COL11A1 NCKAP1L EGFL7 TUBB PEG10 MYO10 FJX1 B2M POSTN FCGR2A KIF21A C14orf132 H1-5 NAIP ELF1 KLHL41 FERMT3 SCX CYP1B1 CTSC SORBS2 ASPM CDH11 RHOG ARPC3 NIBAN1 MCL1 DCN CKS1B PCDH18 COXFA4L2 SH3BP5 CAPN6 EFNA1 CLCN5 PPP1R14A TKT UACA APLP1 BOC RAC2 ETS1 MAD2L1 LRRFIP1 COL15A1 APLP2 TMPO M6PR IGSF6 RNASE6 TEK DOCK8 KIF2C KLF2 STAB1 CAVIN3 ANK2 BTG2 HSPH1 ABCA1 EMP1 EFHD2 EDNRA HPGDS CD24 IGFBP4 ENTPD1 TGM2 PTPRB HEYL H2AZ1 HTRA1 IGF1 APLNR GASK1B F2R RTN1 SMC2 CAPG KRT8 IER5 OSTF1 MYO1F WWTR1 RRM2 BLVRB ANGPT2 MRC1 ISYNA1 MGST3 ARRB2 DEPDC1 MYO1B EPS8 CKS2 FGF13 RANBP1 NNAT ACTB TAGLN MTUS1 H2AZ2 STOM PLVAP RGS16 ECSCR CENPV COTL1 ITGA4 KIF15 JSRP1 SYTL2 FOS TYMP SPTBN1 OGN TTYH1 EHD2 CLIC1 MYL9 NRP1 ISL1 DIPK1B UBE2T MKNK1 LST1 HES4 SHE COL12A1 KPNA2 ARL6IP1 PKIA ELAVL2 GLIPR1 OLFM1 CORO1A IL33 CPVL CYTL1 TJP1 ACAN SNCG NCAM1 MYH9 NEB GLUL SH3BGRL3 CAVIN1 HCLS1 VSIR KIF11 ARHGAP18 DYSF RGS10 STXBP2 PEA15 GYPC

Column: ADVS-10-2206296-s008.xlsx-Sheet1-gene
Caption: we further divided hNC into the following seven subpopulations (Figure 2A, B and Table **S3**)  Supporting Information  Click here for additional data file
Genes (605): ANG CYP26C1 ZFP36 TUBB4B ARL4C MSMO1 P4HB TWIST2 JUN SPINT2 CHPF RAMP2 FTH1 CLDN3 ANXA1 REEP6 EIF3M FGF9 P3H1 COL6A2 MRC2 CRYAB CREB3L2 S100A14 FCGRT BEX1 NCKAP5 RND3 PDCD5 NTF4 S100B ELF1 PTPRD TOP2A S100A10 COL6A1 PTPN12 PTS CDH1 HMCN1 LGALS3 RAB3B RHOBTB3 GJB2 MUC15 TSPAN13 BRICD5 PLOD2 UTRN POSTN NR4A1 OC90 SPP1 POLR2F CCN2 PLP2 FOSB SYT1 TFF3 RHOB PALM2AKAP2 IL6ST PPIF KRT15 FABP5 STAR COL3A1 BGN MIF HMGB2 DLX5 CDC42EP5 COL6A3 S100A1 LRRN2 PAG1 VAMP8 COL1A2 ZFP36L2 OSR2 CCL2 SDC1 SALL3 EZR EMP3 HAPLN3 LIMCH1 KRT17 CD164 CDKN1C LRRC17 TP63 JUNB RPL37A CLU MGARP MXRA5 TFAP2B RPS4Y1 EHD3 FOS SLC2A1 CXCL14 AIF1L CENPF CYB5A SGK1 VIM ANK3 NFIA TIMP1 LAMB2 CXCL12 SRPX PMP22 SEC11C ERLEC1 MYO6 NR2F1 SNCG ITM2A FMOD NEDD9 CENPV TBX2 CKB COL12A1 TMPO FNDC3B ALCAM PDLIM1 EGF EGR1 NPW NPY SOX2 AEBP1 ANOS1 DDIT4L MCL1 COL9A3 NELL2 DSC3 HSPA1A SERPINH1 CDH11 NDN CLDN4 MFAP2 MCF2L THY1 ACAA1 CXXC4 UGP2 C1orf53 PLAT LYST ATF3 SNORC PLPP2 IGFBP6 FBLN5 CEBPD REC8 UTF1 BCAM ECRG4 NAV2 MAFF BTG2 WT1 GABRA1 EPYC CMTM8 RCN2 CAVIN3 ISLR TLCD4 SERINC5 TMEM35A CTSK CCN3 TBX3 DSP PGAM1 BAMBI COXFA4L2 TGM2 APP CLMB NID2 LYPD6B SORBS2 FDXR ZNF385D HNRNPAB TSPO GRN RBP1 PEG3 ATP6V1B2 PERP CCND2 CHCHD10 KPNA2 WNT3 SPX MITF EPB41L2 GYPC GRIK1 IRX2 SYNE2 MFGE8 RARRES2 H2AZ1 MCRIP2 LRRFIP1 DSG2 B2M LTBP1 GPC1 SHH CD24 CLDN6 HSPB2 LAPTM4B PTN ENO1 CAV1 CHRM2 CNPY2 C5orf15 SEMA3E ITPR3 CDH6 DPYSL2 TOB1 DLG2 IGFBP3 COL14A1 SLC44A1 CALU GRIA4 DNAJB1 HOPX SMOC1 DNAJC1 SPATS2L GAS1 ATP2B1 CPE WFDC1 H4C3 SEMA3C S100A16 OGN CYBA PRSS35 MAGED2 BST2 RHEB FSTL1 PRDX4 DST C11orf96 NCAM1 VCAN MGST1 HSPD1 G0S2 ZNF385B PEG10 SOCS3 SERPINB6 FYTTD1 TGFBI ID4 GALNT3 METRN DLK1 APOE EMX2 ASAP2 BMP7 CAB39L PAWR DISP1 CAV2 TMEM59 IER2 CAVIN1 FAM89A SOX6 EHBP1L1 ACSL3 CCDC80 CALD1 SPARC GADD45B OLFML2B DDR2 RBPMS GMDS HLA-A EMP2 FREM2 AMHR2 JUND FBXO2 EPCAM COL11A2 SPINT1 MELTF DUSP23 H1-4 ABI3BP MT1E TNNI1 CSRP2 RAB25 GJB6 PCSK2 CCND1 MT2A LGR6 HSPA1B GSTA4 CD109 IQGAP2 GALNT5 APLP2 TUBB2B EFEMP1 PDGFA RNASE1 ALDH1A2 CTSL CD81 H1-3 MYRF UBE2E3 NRK ASAH1 LUM SOX5 SEMA3D TMED9 MANBA TKT TPI1 PHLDA1 PDGFRA COL18A1 NR5A1 LOXL2 IRX3 ANXA2 BCL11B MAF PLAC9 ENPP6 PCSK1N MDK KLF4 ZFP36L1 SUSD5 FN1 SELENOW WFDC2 EIF4EBP1 PRXL2A RAPGEF5 TSC22D4 ARPC2 TCAF1 CD9 GPM6B CSRNP1 DUSP1 OLFML3 PEBP1 SFRP1 XYLT1 PLP1 GJA1 C1QTNF3 PLIN3 TLN2 KRT19 PPP1R15A IFI44L LAMC1 KLHDC8A CA2 FAT3 HMGA1 CD63 C3orf49 KLF2 PGK1 PODXL AP1M2 DUSP9 RAB32 LDHA DYNLRB1 TPX2 CPB1 TACSTD2 SAMD3 TNS3 MFAP4 CTNNAL1 CREB5 SVIL CDH2 GSTA1 UBC UCHL1 CRABP1 SAT1 TENT5A DDR1 DDIT4 FST CNMD PDE1A FBLN1 SEC61G DEUP1 PLOD1 MMP2 CPNE2 SIGLEC11 PAPSS1 DACH1 SMIM1 IGFBP2 COL1A1 PYGL TBXT ARHGAP29 METTL9 MGST3 TTYH1 MPZ MAG ASPN PFKP MARCKS LGALS1 SEMA5A COL5A1 VWA1 CCN1 MYADM SLC2A3 TTLL7 HSP90AA1 WNT5A TSPAN7 SPRR2F PHACTR2 CD59 CA3 ASPM SOX11 ANXA5 KREMEN2 RESF1 LMNA COL5A2 RCN3 PCOLCE TSHZ2 RGS10 SCRG1 COL11A1 LHX9 PPP1R3C PLEKHH2 HTRA1 HMGA2 S100A6 ENAH H1-1 P4HA1 ACAN RAB38 NETO2 FGF20 LMO4 UBE2C NUDT4 APOA1 VMO1 COL21A1 CAMK2N1 MBNL3 CLDN7 LMX1A CSTB RPS20 SPTBN1 PLAGL1 ARLN HSPG2 CST3 KRT8 CCNE1 S100A11 FGFR2 TRNP1 CKS2 MGP UBL3 TUBB2A HMGB3 FARP1 ITGB8 PTPRF RPS11 WWP2 SELENOM EMILIN1 RSPO3 GREP1 TCEA3 NABP1 PPFIBP1 FRZB HSP90B1 CSPG4 FGL2 AP1S2 ARHGEF26 TPM2 PAPSS2 SERTAD1 CTXN1 ETV1 TCF4 HAPLN1 HS3ST1 IGDCC3 S100A13 COL2A1 VEGFA SFRP2 PSIP1 TMEM237 TSPAN6 NLGN4X HAS2 FOXA1 CAPG LRP2 LMCD1 PAX1 RPL13A CDH10 SIX1 CERS6 AK4 H1-5 ALDH1A1 BNIP3 SLC16A3 AKAP12 ELN COLGALT2 MYOF HSPA5 ING2 SOX9 ODC1 CDK6 GSTP1 TWIST1 SDF2L1 SIX2 S100A4 PRELP TSTD1 PLD3 PTTG1 NRARP LTBP4 TMEM200C SYTL2 SOX10 COL9A2 MIA WNT6 ANXA3 ABLIM1 KRT18 TNNT1 PKM CAPNS1 RSRP1 IL11RA ARL6IP1 FERMT1

Column: ADVS-10-2206296-s013.xlsx-Sheet1-gene
Caption: we aimed to partition hChon into four subclusters (Figure 4A; Figure S9A and Table **S7**)  Supporting Information  Click here for additional data file
Genes (201): S100A6 FRZB MXRA5 BAMBI EBF1 TIMP3 TMEM45A GDF5 PTN PPP1R3B COL6A1 H2BC21 HSPA1B BTG1 COL15A1 TXNIP GPC6 CHADL COL16A1 ZNF385B TAGLN2 CAVIN1 PEG3 SAT1 PIK3R1 HHIP ACAN CD9 ENO1 FZD9 FAM162A SPARC HTRA1 HILPDA FSTL1 SLC16A3 WWP2 MMP16 JUNB FAM3C COL14A1 SOX9 ZKSCAN1 PDGFRB MBNL1 ITGBL1 ANXA1 ENPP1 INHBA HSPB1 HSPA6 TIMP2 MAF COL5A1 SCRG1 SORBS2 COL9A1 PCSK2 ANGPTL2 EPYC HSP90AA1 IER5 ABI3BP ADAMTS3 PLAGL1 FNDC3B PMEPA1 PLOD1 NUPR1 COL1A2 PRSS35 MSI2 NID2 CRYAB RAMP3 NKTR B2M CD109 CFH CCN2 CD81 FGFBP2 C1QTNF3 FGF2 CHD9 PGK1 CHST11 RGCC SPINT2 GAS1 SUSD5 COL6A2 ASPN S100B CA9 CHPF MFAP4 VEGFA IGFBP7 SPARCL1 COL3A1 CDC50A BNIP3 BGN P4HA2 COL5A2 POSTN MATN1 SLC2A1 TPI1 ELN COMP COL2A1 ARHGAP21 EDNRB SOX6 H4C3 LOX PLP2 TNC SEMA3A TRPS1 PGAM1 UCMA COL11A2 DSTN VWA1 S100A1 COL27A1 MRC2 COL6A3 COL9A2 SFRP2 YPEL2 COL11A1 CILP2 OGN ITGA10 EDIL3 DST LDHA HAPLN1 IRS1 FOXC1 C5orf15 DUSP1 SDC4 HSPA1A THBS1 DLK1 ARRDC3 FMOD MATN3 LUM LMNA TCF4 DCN NR4A1 COL1A1 CRIP2 CDC42EP3 OLFML2B CPE TAF1D FGFR3 CD151 DDIT4 XYLT1 SMOC1 COXFA4L2 LOXL2 ITM2A FHL1 DNAJB1 CAV1 TGFBI S100A4 COL8A1 CHRD BARX1 SERPINH1 FNDC1 LGALS1 CRIM1 HCFC1R1 C1QL1 GPC1 MFAP2 CAPS CEBPD SNORC ADGRG6 S100A10 COL9A3 ZNF503 SSC5D CMYA5 CSPG4 CSGALNACT1 RPS26 IRF2BP2

Column: ADVS-10-2206296-s007.xlsx-Sheet1-gene
Caption: were identified as tenocytes (hTN) according to their expressions of TNMD and SCX (Table **S9**)  Supporting Information  Click here for additional data file
Genes (1158): IQGAP1 CAPRIN1 FAM43A CAVIN1 ITGB5 LPP IGF1 SLC13A4 IGF2R KNOP1 ZIC4 MTHFR GJB2 MICAL3 PID1 PRNP TAGLN2 CANX SH3PXD2A CERS6 H1-0 LMO4 UROD P2RY14 MAP4 TUBA1A EN1 S100A6 C6orf89 AP2A2 SELENOP EFNB1 ARL2 SOX6 FST S100A10 HMGN1 PPP1R15A NCOA1 BAZ2B OTULIN CCDC80 MCUB FDFT1 UHRF2 BASP1 FIBIN SLC6A1 LMNA AFF4 TCEAL3 SSPN CLCN2 SERPING1 SPON2 SPECC1L THSD4 SENP7 EZR REPS2 TENT5A CD63 STXBP6 TRPS1 SEC31A TMT1A UBE2S LOXL2 TNC ITCH DPYSL2 ZNF185 HSP90AA1 CAPS FSTL1 KLC4 SEMA5B DSEL FRZB JPT1 TUBB2B CALCOCO2 CRABP2 VAMP5 LUZP2 TGFBR3 PRXL2A COL5A1 RPL21 ASH1L GAS7 HSDL2 FRMD6 PLOD2 SFRP1 TGFBR2 CNTNAP3B SLC41A1 RPL31 PTPN11 ZNF37A CLEC3B PPP1R1B SERPINE2 NRCAM COL6A2 YBX3 IFI16 MT-ND4 RCOR3 HES4 COTL1 ADGRG2 EMP1 TMSB10 BRD10 GOLM1 IGFBP2 AGPS HLA-A TUBB RCN3 UACA COL4A6 IFI27L2 FOSB TSHZ2 EPHA3 PHLDA3 PIEZO2 SMOC2 JAM3 RFLNA PRPH GXYLT2 LRRC75A EIF5B CHST15 TNS2 LARP1 SHOX2 COL5A2 MAFB FAM3C UCHL1 VEGFA NGFR RIOK3 ATP5MC3 DDIT4 AFDN PCP4 SLC30A10 FAXDC2 KLF2 FGFR1 FBLN5 MAPK4 MT-ATP8 ITIH2 COL11A1 SLC7A11 WWP2 FSTL5 LHFPL6 SULT1E1 ARHGAP12 CCNB1 RND3 CCNB2 MYH9 ATP1B3 CCBE1 FAM171B MT-ND3 CCDC152 ZEB2 ATP1B1 S1PR3 PTPRA APOC1 PPFIBP1 EBF2 TAGLN HIC1 COL3A1 CNTFR CNTNAP5 CTNNB1 GOLGB1 COL18A1 SPTAN1 EIF4A2 GLDC EGFR LTBP2 EGR1 MAF HLA-DRB1 SEMA3A TMTC4 RARB SNAP23 ERCC6L2 CEMIP2 ENC1 EPB41 CEP350 ALKAL2 ADORA2B PDGFRA COG7 DSG2 NTNG2 WIF1 JAG1 MATN2 HSPA1A SPRY2 ID3 ANTXR1 PDGFRB ALCAM ZEB1 RAN TRIP11 TMEM131 QPRT DMXL2 RBM23 HSPG2 LAMA1 SCN7A CPE BMP6 ADAM12 LRRC17 FOXC2 RPL23A CAVIN3 PARD3 HAPLN1 GJB6 ARHGAP29 HERPUD1 PTCH1 UBE2C ERRFI1 HIPK2 CYGB FILIP1L PHLDA1 MFGE8 NREP MAB21L2 SLC13A3 SH3D19 TRIP12 KIAA0232 ARHGAP42 BNIP3 CFI H2BC21 BARX1 HBA2 SERPINH1 MEST SLC12A2 CHD8 IARS2 STK39 L1TD1 FN1 UBE2V1 SLC6A12 PCDH19 PRKAA1 HMGA2 TSPAN14 GPRC5B SRGAP2B ANXA1 SACM1L MT-ND4L APLP2 FBLN2 LRIG1 PPP3CA ROR1 LIFR LIMA1 FGF19 RFLNB SPAG9 LAMA4 THRA PCDH8 VAV3 FGF7 PARD6G IL6ST ME2 USP3 SLC22A23 FXR1 BMP4 FOXC1 NEBL PLD1 DKK3 GOLGA8B ECM2 ALDH9A1 PAX1 NKX3-2 MAP3K1 RDH10 THY1 HBG2 ITM2A NTRK2 SFRP2 SLC1A3 BACH1 IQCK CPAMD8 TES COL6A1 MGLL SQSTM1 HIF3A SEPTIN2 SRSF7 RUFY3 VCAN EFNB2 FOXP1 TSPAN5 NKAIN2 CSPG4 LSAMP CDC42EP3 EIF4G3 COL11A2 UGP2 TMEM59L PBX1 SPRY1 COL8A1 TMTC1 CYB5R2 JAM2 NNAT GOLGA4 SEMA5A NFIC ABCA9 ECRG4 PLPP3 EDNRA STARD9 PERP TRIM8 NHERF1 EXOC5 MEF2C CHODL NBL1 HOXA10 CTHRC1 SLC6A20 KCTD10 FMO1 PPP1R9A NKTR H2AZ1 P4HA1 SEZ6L2 SEC62 SLIT2 TXNIP LHFPL2 FAT3 APCDD1 ZFP36L1 CNN3 EFEMP1 IMPA2 NALCN PLP1 HP1BP3 CKS2 FBN1 PDE5A SPINT2 MACF1 ITGA7 MARCKS NR2C1 YWHAZ GLYR1 TNFRSF12A OAF TGFBI BTBD3 CHRD FNDC1 C11orf96 OGN ADAMTS5 EMILIN3 PLAT ZMYM4 TUT4 CGNL1 SEPTIN11 CAPG PLEKHA2 CDO1 LNPEP CPEB2 NOTCH3 ANGPT1 SIX1 VPS13C PKDCC SLC7A2 CXXC5 NARS1 PTPN13 PRRX2 CPPED1 KBTBD11 PIAS2 PCYOX1 CXCL12 EMP3 EDIL3 JCAD AFG3L2 ID4 FNDC5 RPL37A FZD1 SCARB2 KLF13 RHOC PITPNA RSPO3 RRAS NR2F1 PALMD CNTN4 NR3C1 ACAN CALM1 ARHGAP32 RARRES2 SMOC1 GAP43 SLC26A2 COL15A1 ZIC5 NID2 APOE C1QTNF3 SERINC1 SNED1 CYTL1 C9orf72 FGFR2 RBP4 ANK3 PDLIM4 FABP3 FAM13C SCX COXFA4 EPHA7 MSI2 CD82 TIMP3 TJP1 DUSP1 CDH5 PI16 CD44 LGI1 KANK2 INHBA ARHGAP21 RGL1 P4HA2 CCN2 RPL13A YPEL2 SH3GLB1 WLS NTRK3 TWIST1 AKAP11 KCNK2 ZNF793 PALM2AKAP2 PLP2 ARHGAP28 ETFB CSMD1 CAPN6 SPOCK1 RBFOX1 ZIC2 EBF3 THBS1 ANXA4 ITPRID2 CNN2 LUC7L APP NCKAP5 MIA ZKSCAN1 KPNA2 TNMD TUBGCP2 NR2F2 MMP2 NPEPPS SOD3 WWP1 MDK TNFRSF21 LIMCH1 CPD ITM2B ANGPT2 KLKB1 UBE2H ELOB DSC2 AHNAK CCN1 ST3GAL1 HHIP ZNF385A DPYSL3 CENPF TTC17 OXR1 ROBO1 NKD1 TAX1BP1 GAB1 MEIS2 RAMP2 TRHDE ZMYM2 SNCA TMSB4X DYNC1I1 CCND2 TSPO RBM43 ZHX2 SKAP2 EMP2 ZBTB16 KLF5 ITIH5 LOXL1 NID1 RPLP0 RMND5A MSN RGCC AEBP1 COPZ2 PTN OLFML3 FOXO1 NFE2L1 KLHL23 VSTM4 STMN1 CDV3 CD109 USF3 CFH PCDHGC3 SULF2 CD9 WAPL DSP SNX18 PEG10 SEMA3E CXADR SRGAP2 SLC8A1 AFAP1L2 SMTNL2 PEG3 ID1 CENPV IRX3 MGP LTBP1 TTC14 CDH6 PPIC GPX8 ENTPD2 JARID2 RASSF2 GAS1 FMOD GJA1 TMEM132C GUCY1A1 ATP13A3 HMGB3 RPL7 SPEF2 RPS17 TSPAN7 MMP15 NEXN SCARA5 OLFML2B COL13A1 CFLAR LTBP4 RNASET2 ANOS1 LGALS1 SESN3 IGFBP3 TENM3 NHS TNNT3 SHISA3 MT-ND6 NTM ZCCHC24 ZNF770 LURAP1L AKAP12 TRIL CMBL OMD DST SCRG1 IQSEC1 FOXD1 BLTP1 WDR86 MECOM BNC2 RC3H1 CAMSAP2 ADAM33 CCN3 CSRP1 SAT1 SIDT1 MBNL2 B2M ARRB1 ABCA8 ADI1 TM4SF1 TUBA1B MAP7D3 MT-CYB FAP MFAP5 MT-ND5 MCAM CELF2 SLC3A2 AXIN2 MXRA5 CCNT2 LGALS3 ITGB1 GPATCH2L SPTBN1 CD248 DSTN S100A11 NRP2 STX7 AHCYL2 TLE1 LAMC1 RSPO2 ZFP36L2 FGFBP2 COL6A6 PPP1R14A MDM2 TSC22D1 DLK1 TCN2 PRSS23 SOBP CLTC HDAC4 COL9A3 RELL1 TCEAL2 TAOK1 TCF4 MT-ND1 NPW TMEM45A EPB41L2 ERLEC1 PRPSAP1 CD24 CHSY1 SLC38A3 TRH MAN1A1 PRRC2C DCX ARL4A SNX1 TUBB4B SLC22A6 IL11RA CERT1 NXPH2 PLTP SULF1 SCUBE1 IER3 PTCH2 DKK2 MT-CO1 MPPED2 CSRP2 CRISPLD1 ZNF518A CLIP1 DCN CALCRL RCAN1 CDC42BPB CALD1 KIDINS220 SCAF11 PCDH9 PLEKHA4 IQGAP2 LPAR1 SVIL DBI AKAP1 COL26A1 ANKDD1A SOX5 NDUFS1 CEBPD HLF VWA1 IFITM3 MT-CO3 KLHL9 SESN1 RASSF8 FHL1 USP14 GUCY1B1 PREPL MYLK ENPP1 PDE10A COL8A2 FOXS1 ODC1 SPARC TMEM100 RPS11 DIP2A COL6A3 IGFBP5 JUNB ZBTB38 SRPX CDK6 HECTD2 CFL1 EDN3 RTL8C PAPLN CREB5 TLN2 VIM S100B CRIP1 BMP7 UNCX ACAT2 PNPLA8 RYBP CDKN1C GMDS TMEM205 SUSD6 RBP1 EPHB2 MYO6 H2AC6 COL4A1 CRIP2 CST3 NAP1L4 DNM1L TMSB15A RGS10 IFITM2 CENPW ABL1 TP53BP1 NRP1 VASN COL16A1 RNF24 AKAP9 PRKAA2 STK38 PCNX4 LAMB1 ARL4D SLC38A1 DNER IFNAR1 MXI1 FOS ABI3BP PEAR1 BICC1 DPT WNK1 THBS4 SNCAIP CLDN1 TGFB3 MYADM IGFBP6 AAK1 SDC2 PTTG1 LUM TSPAN18 SLIT3 HSPA1B TLE4 ID2 GLS TENM2 CLU RRBP1 DACH2 COXFA4L2 HAPLN3 NUCB2 FNDC3B MACROH2A2 ABCA1 OSR2 ARL6IP5 ANKS1B NCALD SPATS2L GSN DCAF5 NDNF GLUL SPICE1 RPL17 SUGP2 PCMTD2 SLC40A1 NET1 ANTXR2 CAMK1D ANGPTL1 TM9SF3 PMP22 SMARCA1 DZIP3 SPARCL1 RNF207 RPL23 TRPM3 TNFRSF19 LY6E PTMA ARRDC3 FBLN1 TBC1D9 FGD6 SLC2A3 GPSM2 ANKLE2 LRP1 AGTPBP1 NFIA ARHGAP20 CLSTN1 CYP1B1 APOD MFAP4 COL1A2 S100A4 SPHKAP RPS26 KIAA1755 ATP1A2 ASPN SYT1 PTX3 EHBP1L1 PGRMC1 PTPRD CD151 PKP4 IGSF10 ISLR DDX17 KPNA4 ENO1 SLF2 PRSS35 CAVIN2 NUB1 EGFLAM SYNGR2 SLC16A2 CYRIA CDON CNMD CRABP1 KLF6 DENND4A CADM1 SLC20A2 CKB SMAD2 SOX9 BOC MARCKSL1 COL14A1 ARHGEF12 SEMA3C LRRN3 VEZT DYNLT3 MATN4 IGFBP7 LMAN1 MT-ND2 PCGF3 KCNMA1 PLEC SETD2 TPM1 POSTN METRN DAB2 LRRN4CL SH3BGRL3 FBN2 DOCK7 BGN COL9A2 ANGPTL6 NIBAN1 SLC9D1 ANXA2 MCU TRIQK CTNNA1 IMMT COL9A1 CTSL CTSC SRGAP3 PCED1A MT-ATP6 SOSTDC1 SSC5D CTR9 PAX9 GPC1 PRKAG2 TUBB6 WWTR1 DHRS3 PSAP DDAH2 TWIST2 RPS20 ITGA10 NFIX PCDH7 TPI1 ZIC1 JAK2 MPDZ TPR PLAC9 BMP3 KTN1 HMGB2 MKX GFRA1 PRELP PLA2R1 TANC1 ZFP36 GRIA3 COL2A1 TRIM47 CCND1 TXN SETX PPP6R2 ANXA5 LAMA2 SERPINF1 C16orf89 FAM20A EHBP1 PLEKHG1 HES1 SLC6A13 ITGBL1 PFKP ZFHX3 CRYAB SYTL4 COL4A2 C11orf87 KIAA1671 PAFAH1B3 SLC39A10 COLEC12 COL1A1 ELN RGS3 IGFBP4 NHSL1 GYPC TPM2 LDHA PAXBP1 ADD3 IRX2 PRRX1 TPPP3 TMOD3 TCF7L2 PDZRN3 PARP1 CALU RANBP3L ITSN1 GTF2I TRIM33 DNAJC13 COBLL1 CLDN11 NOVA1 FAM180A GNPTAB KLF4 GLI3 DAAM1 IRF2BP2 RBM5 ADD1 SLF1 HIPK3 UNC5B CHD7 PPP1R14B CA11 ATP10D COL21A1 VGLL4 TMEFF2 NES HCFC1R1 STRA6 PIK3R1 SLC16A9 SERPIND1 SOX11 TEAD1 GAS2 JUN SSR1 MAPK6 FXYD5 THBS2 COL4A5 TNXB WNT2B WNT4 KMT2C CDH11 HS3ST1 PLD3 PTGDS NPC2 NDUFS5 THBD CAV1 RC3H2 RBBP7 PGK1 SELENBP1 EHD1 SLC22A3 METRNL FCHSD2 NINJ1 UTRN ANKRD11 CLIC4 NR4A1 CACNA1A LEPR MEOX2 NUDT4 H2BC5 ATOSA PCOLCE COL12A1 TMEM64 ACKR3 ITPR2 HTRA1 EGFL6 LAMC3 SLC25A36 PTK7 MFAP2 OSR1 KCTD12 LOX HSPB1 AOPEP RAD23B WFIKKN2
